Source: Rummagene, which extracts columns of genes from supplementary tables. Genes are given as human symbols even where the study used another organism, and not in the table's order.

Genes (9): IL12RB1 STAT3 CARD9 IL17RA GATA2 IL17RC STAT1 IFNGR1 AIRE
Column: 41577_2022_Article_826.nxml--Gene_protein_name_chromosome_arm

Paper: PMC9812358
